Paper: PMC11876530 (part 1 of 2)
Gene lists read by software from the paper's tables and supplementary files (Rummagene). Names were converted to human gene symbols, whatever the organism studied; row order is not kept.

Column: 3214633.f1.docx-2-Gene
Genes (5): CXCL8 GAPDH IL6 IL1B TNF

Column: 3214633.f4.pdf-0-gene_symbol
Genes (41): NPPB VPS13D TP73 ISG15 LZIC ERRFI1 NADK TNFRSF1B ATAD3B TMEM51 PHF13 MAD2L2 SKI TNFRSF14 TNFRSF9 AJAP1 PARK7 EXOSC10 PLOD1 GNB1 CALML6 CLSTN1 ENO1 PER3 PANK4 UBE4B DRAXIN MXRA8 KIF1B ACAP3 SDF4 RPL22 MIB2 KLHL21 AURKAIP1 CLCN6 MEGF6 DISP3 SLC35E2B TARDBP CHD5

Column: 3214633.f4.pdf-1-FBLIM1
Genes (46): PITHD1 HNRNPR CAPZB RPL11 RSRP1 SLC66A1 PIGV TMEM50A NBL1 KDM1A USP48 ARID1A GRHL3 SELENON E2F2 ID3 KLHDC7A MACO1 FUCA1 EIF4G3 MUL1 ECE1 HSPG2 NECAP2 SFN UBR4 PADI2 STMN1 GPN2 EPHA2 IFFO2 RCAN3 PDIK1L HP1BP3 SYF2 LDLRAP1 HMGN2 LUZP1 PINK1 CAMK2N1 PADI3 RCC2 SPEN EXTL1 SDHB SH2D5

Column: 3214633.f4.pdf-2-NUDC
Genes (43): SDC3 EPB41 IFI6 PUM1 ZSCAN20 TINAGL1 WDTC1 STX12 TRNAU1AP SERINC2 TRNP1 PTPRU SRSF4 S100PBP MARCKSL1 SFPQ EIF3I PHC2 PTP4A2 WASF2 SLC9A1 RCC1 ADGRB2 SPOCD1 ZMYM1 PTAFR SNRNP40 LAPTM5 YARS1 SYNC ZMYM6 ZMYM4 PEF1 SESN2 AK2 NHSL3 KHDRBS1 RBBP4 KPNA6 ZBTB8A RNF19B COL16A1 XKR8

Column: 3214633.f4.pdf-3-NCDN
Genes (46): AGO4 MEAF6 IPO13 PIK3R3 YRDC MAST2 AGO3 ERI3 CDCA8 MFSD2A PLK3 RLF CLSPN SCMH1 PPT1 INPP5B PABPC4 P3H1 ZNF684 HYI KLHL27 STK40 HPCAL4 PTPRF RPS8 GPBP1L1 EBNA1BP2 ERMAP CITED4 CTPS1 YBX1 SF3A3 BTBD19 THRAP3 MACF1 CDC20 KIF2C AKR1A1 CAP1 TIE1 AKIRIN1 ZMPSTE24 ATP6V0B DPH2 SLC2A1 AGO1

Column: 3214633.f4.pdf-4-RAD54L
Genes (47): MKNK1 SERBP1 TCEANC2 NDC1 CDKN2C FAF1 MIER1 MAGOH USP24 LEPR LRRC42 CC2D1B LEPROT PATJ DOCK7 SGIP1 CACHD1 PRPF38A OMA1 ATG4C OSBPL9 NFIA RAB3B ORC1 DNAJC6 BTF3L4 EFCAB7 ITGB3BP PLPP3 CYB5R5 ZYG11B AK4 ZFYVE9 TUT4 SCP2 PDE4B USP1 ALG6 JUN EPS15 ROR1 ATPAF1 MRPL37 TMEM59 LRP8 GADD45A NRDC

Column: 3214633.f4.pdf-5-GNG12
Genes (45): RPL5 CLCA2 LRRC40 CRYZ HS2ST1 PTGER3 RPAP2 DBT PKN2 TYW3 CNN3 GBP2 ZNF326 ZZZ3 LRRC8C BTBD8 LRRC7 ALG14 PTGFR DEPDC1 TLCD4 FNBP1L TRMT13 GBP1 USP33 DPYD FPGT IFI44L GTF2B GBP3 NEGR1 IFI44 CCN1 SNX7 AGL FUBP1 DDAH1 SRSF11 KYAT3 EXTL2 PRKACB PIGK PLPPR4 NEXN PALMD

Column: 3214633.f4.pdf-6-DPH5
Genes (45): ATP1A1 AHCYL1 SLC6A17 PRPF38B GPSM2 HIPK1 MAGI3 WDR47 TRIM33 SYPL2 TMEM167B DENND2C PRMT6 AMIGO1 PSRC1 CELSR2 HENMT1 SORT1 PTPN22 COL11A1 SLC22A15 VANGL1 NRAS TAF13 RSBN1 RBM15 NGF CEPT1 SIKE1 AMPD2 ELAPOR1 CSF1 DDX20 ATP5PB GSTM3 GNAI3 TSPAN2 CTTNBP2NL RHOC CSDE1 INKA2 DENND2D SLC16A1 WNT2B MOV10

Column: 3214633.f4.pdf-7-CD58
Genes (44): POGZ S100A6 PIAS3 WDR3 ENSA ARNT ADAMTSL4 S100A10 PIP5K1A GOLPH3L TUFT1 ANP32E MRPL9 PTGFRN CTSS BCL9 TENT5C TARS2 PDZK1 APH1A SETDB1 RNF115 ZNF687 RPRD2 CDC42SE1 ZNF697 ECM1 MAN1A2 TTF2 H2BC21 VPS45 SV2A SNX27 WARS2 TDRKH RBM8A IGSF3 VPS72 LIX1L GJA5 S100A11 PHGDH RFX5 PSMD4

Column: 3214633.f4.pdf-8-CHTOP
Genes (44): SNAPIN SLAMF8 RIT1 GATAD2B MRPL24 LTAP1 ARHGEF2 TAGLN2 THBS3 USP21 CRABP2 SMG5 SHC1 IFI16 CLK2 ILF2 MEX3A LMNA PEX19 NECTIN4 MUC1 FDPS VANGL2 HAX1 ENTREP3 ARHGAP30 IQGAP3 INTS3 DENND4B UBAP2L ATP8B2 PEAR1 SYT11 B4GALT3 NIT1 ASH1L CADM3 PEA15 CCT3 COPA KIRREL1 HDGF GBA1 PMF1

Column: 3214633.f4.pdf-9-ADAMTS4
Genes (45): CACYBP KIFAP3 NUF2 LAMC2 ZBTB37 TIPRL NDUFS2 DARS2 ATF6 FAM20B TADA1 PCP4L1 PIGC ATP1B1 VAMP4 RGS5 RALGPS2 DNM3 METTL18 RASAL2 POU2F1 SOAT1 PRRC2C DHX9 DDR2 LAMC1 FIRRM DUSP12 UAP1 MPC2 POGK TOR1AIP2 MR1 UHMK1 CEP350 CCDC190 MPZL1 COP1 CREG1 SDHC DCAF6 RABGAP1L NME7 UCK2 NMNAT2

Column: 3214633.f4.pdf-10-SMG7
Genes (45): NIBAN1 RNF2 RO60 ARL8A ZNF281 ASPM INAVA SWT1 COLGALT2 NEK7 RBBP5 UCHL5 IPO9 TPR SOX13 TMEM9 NUCKS1 ZBTB41 CDC73 TSEN15 ETNK2 TRMT1L RNPEP KIF14 LMOD1 NAV1 UBE2T DSTYK PHLDA3 RHEX SNRPE KLHL12 PPFIA4 CSRP1 PLEKHA6 NCF2 IVNS1ABP RGL1 ATP2B4 HMCN1 ELK4 CAMSAP2 MDM4 BTG2 RABIF

Column: 3214633.f4.pdf-11-EIF2D
Genes (45): GPATCH2 ATF3 PTPN14 EPRS1 NVL TAF1A LBR CD34 BPNT1 DUSP10 FBXO28 LPGAT1 EPHX1 TGFB2 BROX WDR26 C1orf115 RRP15 AIDA RPS6KC1 NEK2 RAB3GAP2 FLVCR1 MIA3 PFKFB2 VASH2 LAMB3 PPP2R5A CD55 CENPF IARS2 SRP9 NSL1 C4BPB CAPN2 KCNH1 TATDN3 PLXNA2 SERTAD4 KCTD3 DTL DEGS1 SLC30A1 CD46 HHAT

Column: 3214633.f4.pdf-12-TMEM63A
Genes (46): TAF5L CATSPERE GPR137B AKT3 ACTA1 LGALS8 CHML LIN9 FMN2 TBCE ZNF678 MTR SNAP47 TRIM67 GNG4 TSNAX FH TTC13 CHRM3 HEATR1 C1orf198 LYST CEP170 EGLN1 WNT9A EXO1 HNRNPU ITPKB GREM2 GNPAT NUP133 TRIM11 OPN3 GUK1 MAP3K21 PARP1 COX20 TOMM20 ACTN2 IBA57 RHOU COA6 ZBTB18 ABCB10 SIPA1L2 H2AC25

Column: 3214633.f4.pdf-13-SMYD3
Genes (46): ACP1 CYRIA TP53I3 ITGB1BP1 ADCY3 FAM228B MATN3 ROCK2 TAF1B NOL10 PXDN ATAD2B NLRP3 CENPO TRAPPC12 WDR35 CPSF3 ID2 TRIM58 YWHAQ RHOB RSAD2 DDX1 SMC6 PUM2 ZNF496 HPCAL1 RRM2 SF3B6 LAPTM4A LPIN1 KIDINS220 GREB1 AHCTF1 ASAP2 NBAS RPS7 MBOAT2 OSR1 EIPR1 NCOA1 ITSN2 LDAH PDIA6 ADI1 ADAM17

Column: 3214633.f4.pdf-14-DNAJC27
Genes (46): BIRC6 CGREF1 PLB1 BABAM2 LTBP1 EFR3B DHX57 DNMT3A CAD LBH ASXL2 HEATR5B EHD3 ATRAID EIF2B4 SOS1 CENPA IFT172 AGBL5 HADHA EIF2AK2 QPCT STRN CYP1B1 PRKD3 XDH PPM1G HADHB YIPF4 CRIM1 MORN2 PPP1CB RASGRP3 GPN1 SLC4A1AP SLC30A6 GPATCH11 NRBP1 LCLAT1 KCNK3 TTC27 EML4 TRMT61B ATL2 SLC8A1 SPAST

Column: 3214633.f4.pdf-15-COX7A2L
Genes (46): TMEM17 EFEMP1 FOXN2 PELI1 MTIF2 DYNC2LI1 SOCS5 VPS54 B3GNT2 PPP4R3B FANCL SRBD1 THADA SPRED2 ETAA1 CCT4 SERTAD2 C1D STON1 SANBR ANXA4 RHOQ CEP68 MSH6 MSH2 REL EPAS1 LGALSL CNRIP1 GFPT1 MDH1 PRKCE CFAP36 RPS27A FBXO11 SLC1A4 MTA3 FAM161A USP34 LRPPRC XPO1 EHBP1 PSME4 PREPL PUS10 VRK2

Column: 3214633.f4.pdf-16-GMCL1
Genes (44): TCF7L1 KCMF1 ALMS1 TIA1 DQX1 ATOH8 C2orf68 MRPL19 HK2 TET3 RAB11FIP5 MTHFD2 PAIP2B SUCLG1 MOB1A POLR1A IMMT PCGF1 USP39 NAGK MAT2A CYP26B1 ZNF638 RETSAT SFXN5 MOGS PTCD3 CCT7 PCBP1 TPRKB TGFA DCTN1 WDR54 KDM3A MXD1 POLE4 TRABD2A STAMBP REEP1 DYSF SMYD5 SEMA4F TEX261 ACTG2

Column: 3214633.f4.pdf-17-CHMP3
Genes (42): SNRNP200 SLC20A1 TMEM127 TMEM87B KRCC1 ZNG1B ST6GAL2 TSGA10 NPHP1 RMND5A RPL31 SEMA4C RANBP2 BCL2L11 MRPS5 ANAPC1 RPIA TTL CNOT11 SEPTIN10 MRPL30 UXS1 INPP4A CKAP2L TGFBRAP1 AFF3 MERTK ARID5A TBC1D8 IL1B GCC2 FHL2 CNNM4 RNF103 ZNF514 SLC67A2 SH3RF3 ACTR1B ITPRIPL1 NCAPH POU3F3 BUB1

Column: 3214633.f4.pdf-18-SLC35F5
Genes (43): ARL5A LYPD6B CXCR4 CACNB4 RIF1 MMADHC TMEM185B MCM6 UGGT1 ZEB2 CCDC93 FAM168B EPB41L5 UBXN4 STAM2 SAP130 SFT2D3 ORC4 ACVR2A INHBB INSIG2 LIMS2 MBD5 MZT2A IWS1 PTPN18 LYPD6 FMNL2 R3HDM1 MAP3K2 RND3 ZRANB3 CLASP1 GLI2 QTMAN DDX18 SPOPL RAB3GAP1 TSN DARS1 SMPD4 KIF5C PLEKHB2

Column: 3214633.f4.pdf-19-PRPF40A
Genes (45): FASTKD1 CYBRD1 CDCA7 KLHL23 CSRNP3 GALNT3 PPIG METTL5 UBR3 ATF2 GALNT13 PDK1 GAD1 WIPF1 FIGN PKP4 ITGA6 DPP4 SPC25 SCN2A NR4A2 ATP5MC3 PSMD14 KCNH7 TLK1 SP3 TANC1 CD302 DLX2 STK39 CERS6 TTC21B IFIH1 RBMS1 METAP1D DYNC1I2 MAP3K20 SSB WDSUB1 OLA1 SCRN3 METTL8 COBLL1 SCN3A HAT1

Column: 3214633.f4.pdf-20-LNPK
Genes (44): HECW2 FAM171B MYO1B C2orf69 SPATS2L TMEFF2 ANKRD44 AGPS PRKRA COQ10B STK17B CAVIN2 CCDC150 SLC39A10 IFT70A OSGEPL1 GULP1 WDR75 SGO2 NAB1 MFSD6 MTX2 NCKAP1 PMS1 STAT4 TFPI CWC22 NEMP2 ITPRID2 BZW1 SF3B1 NABP1 UBE2E3 KCTD18 HNRNPA3 STAT1 ITGAV HIBCH GTF3C3 HSPD1 MARS2 COL5A2 INPP1 AKAP19

Column: 3214633.f4.pdf-21-PPIL3
Genes (45): SUMO1 FASTKD2 PIKFYVE WDR12 LANCL1 ATIC CTDSP1 SPAG16 TMEM237 AAMP ABI2 ADAM23 NIF3L1 EEF1B2 MARCHF4 CCNYL1 USP37 RPL37A CREB1 ORC2 TRAK2 ABCA12 NBEAL1 SMARCAL1 IGFBP5 RPE PARD3B TMEM169 IGFBP2 MAP2 ZDBF2 XRCC5 FN1 KANSL1L BMPR2 PLEKHM3 IDH1 CDK15 IKZF2 NDUFS1 CFLAR ARPC2 MPP4 NRP2 CMKLR2

Column: 3214633.f4.pdf-22-CNOT9
Genes (47): OBSL1 ANKZF1 TRIP12 DOCK10 SP100 AGAP1 FARSB SERPINE2 GBX2 TMEM198 PTPRN CHPF ARMC9 NUCLEOLIN SCG2 CUL3 AGFG1 DNER PID1 GIGYF2 EPHA4 ITM2C RHBDD1 INHA DIS3L2 SPEG MLPH AP1S3 DGKD ACKR3 USP40 IRS1 PSMD1 RNF25 DNAJB2 DES ALPG EFHD1 TUBA4A ASIC4 ACSL3 SP110 RETREG2 SP140L MFF PTMA INPP5D

Column: 3214633.f4.pdf-23-LRRFIP1
Genes (41): TMEM43 NR2C2 THUMPD3 PPP1R7 HRH1 NDUFA10 HDAC4 ARL8B ING5 VGLL4 XPC TTLL3 HES6 OXTR EMC3 ARPC4 SH3BP5 RBSN BHLHE40 FANCD2 IRAK2 PASK ERFE SLC6A6 GPC1 ATG4B ASB1 RPL32 THAP4 IFT54 RAD18 EDEM1 LMCD1 SETD5 TMEM40 SRGAP3 HDLBP PPARG ITPR1 KLHL30 DTYMK

Column: 3214633.f4.pdf-24-ANKRD28
Genes (40): RARB GLB1 SGO1 UBP1 RPL14 ACAA1 CMTM6 MYD88 HIGD1A TOP2B PDCD6IP RPL15 NR1D2 SNRK OXNAD1 DPH3 SEC22C NKIRAS1 SLC25A38 WDR48 CCR4 GOLGA4 RFTN1 CRTAP TBC1D5 TRANK1 TCAIM RPSA FBXL2 XYLB LRRFIP2 OXSR1 RBMS3 ZNF621 OSBPL10 ZNF660 SUSD5 ACVR2B NEK10 ZBTB47

Column: 3214633.f4.pdf-25-ZNF197
Genes (47): RBM5 LAMB2 TWF2 ALAS1 GMPPB NT5DC2 UBA7 SEMA3G COL7A1 RASSF1 LZTFL1 UQCC5 APEH ALS2CL KIF15 GNL3 QRICH1 WDR6 RPL29 DCAF1 SLC25A20 SMARCC1 ABHD14B KIAA1143 TNNC1 SLC26A6 SHISA5 TEX264 SETD2 IP6K2 PFKFB4 TRAIP FYCO1 KLHL18 GNAI2 GRM2 CELSR3 MAPKAPK3 IMPDH2 TCTA UCN2 SEMA3B SEMA3F PRKAR2A PCBP4 PBRM1 QARS1

Column: 3214633.f4.pdf-26-GLT8D1
Genes (43): DHFR2 DCBLD2 ST3GAL6 MITF ZBTB11 PDE12 PCNP CGGBP1 CEP97 FLNB UBA3 CPOX ABI3BP LRIG1 DCP1A GBE1 PTPRG SFMBT1 PDZRN3 ARHGEF3 ITIH3 SHQ1 TOMM70 RPL24 TBC1D23 ROBO1 TFG PROS1 KBTBD8 SUCLG2 SENP7 CRYBG3 CMSS1 TASOR COL8A1 ARF4 TMF1 NEK4 TKT APPL1 PPP4R2 ARL6IP5 PRICKLE2

Column: 3214633.f4.pdf-27-NXPE3
Genes (43): PARP9 FAM162A GRAMD1C QTRT2 CHCHD6 GOLGB1 SLC35A5 C3orf52 MCM2 NFKBIZ B4GALT4 SEC61A1 USF3 CIP2A PLXNA1 NAA50 PODXL2 HCLS1 CCDC80 RABL3 TMEM39A PLCXD2 ITGB5 OSBPL11 DZIP3 DTX3L PARP14 GSK3B MIX23 PDIA5 RMP64 NDUFB4 ZNF148 ARHGAP31 ATG3 CD47 MGLL BBX ATP6V1A ALCAM HACD2 IFT57 ZBTB20

Column: 3214633.f4.pdf-28-RUVBL1
Genes (40): IFT122 COPB2 MRAS SLC25A36 PIK3R4 NUDT16 HPS3 RASA2 MSL2 PLSCR1 ZBTB38 HLTF PIK3CB H1-10 TOPBP1 PLOD2 ISY1 PPP2R3A EEFSEC PXYLP1 STAG1 ATR MRPL3 PCCB CEP70 ATP1B3 SLC35G2 SRPRB CLSTN2 TFDP2 PLSCR4 PAQR9 CNBP MRPS22 GYG1 XRN1 DNAJC13 PLXND1 CHST2 COPG1

Column: 3214633.f4.pdf-29-ENSG00000244468
Genes (42): B3GALNT1 PFN2 TRIM59 GMPS MLF1 DHX36 NMD3 PTX3 LEKR1 GPR87 ECT2 COMMD2 PRKCI PIK3CA USP13 RAP2B RPL22L1 LRRC31 IQCJ-SCHIP1 ATP11B EIF5A2 PHC3 PPM1L LAMP3 SERPINI1 CLDN11 TBL1XR1 ZMAT3 SCHIP1 FXR1 ACTL6A WWTR1 NCEH1 IFT80 TIPARP MBNL1 SMC4 TTC14 TM4SF1 EIF2A MFN1 RSRC1

Column: 3214633.f4.pdf-30-YEATS2
Genes (45): IL1RAP LSG1 LMLN CLDN1 FGFRL1 DRC9 UBXN7 PPP1R2 ZNF721 LPP RPL35A MAP3K13 TRA2B ACAP2 EPHB3 TMEM175 DNAJB11 LRRC15 PAK2 ETV5 LIPH IDUA ZNF141 RFC4 ABCC5 EIF4G1 SENP2 DGKQ MELTF EIF4A2 C3orf70 NCBP2 ZNF718 DLG1 P3H2 CLCN2 IGF2BP2 ATP13A3 OPA1 LRCH3 TFRC TBCCD1 FAM43A XXYLT1 CCDC50

Column: 3214633.f4.pdf-31-FGFR3
Genes (45): LCORL TBC1D1 PGCKA1 WDR1 NSG1 LRPAP1 SLC2A9 AFAP1 MSX1 ZBED11 TMEM156 ZCCHC4 HAUS3 NSD2 MRFAP1L2 RBPJ FAM114A1 STIM2 WDR19 RELL1 ADD1 RFC1 ZNF518B QDPR KLHL5 CC2D2A BOD1L1 SH3BP2 ARAP2 HTRA3 DHX15 SLIT2 NELFA CYTL1 CPEB2 RAB28 MXD4 LAP3 MAN2B2 TBC1D14 CCDC149 PCDH7 PPARGC1A DCAF16 NCAPG

Column: 3214633.f4.pdf-32-RPL9
Genes (46): YTHDC1 OCIAD2 SRP72 ADAMTS3 CXCL1 UBA6 RUFY3 RCHY1 CLOCK G3BP2 USO1 SLC30A9 AASDH USP46 UBE2K CCNI SGCB SMIM14 TEC GUF1 CCNG2 NUP54 KDR ADGRL3 NAAA PDS5A FRYL KIT ATP10D COX18 CNOT6L SHROOM3 GNPDA2 SCFD2 UCHL1 CXCL5 REST SCARB2 CXCL8 SLC4A4 PAICS LIMCH1 MRPL1 IGFBP7 ANKRD17 CHIC2

Column: 3214633.f4.pdf-33-FRAS1
Genes (46): SMARCAD1 ANTXR2 HERC6 PPP3CA SGMS2 PKD2 ANXA3 KLHL8 CYP2U1 PLA2G12A EIF4E PDLIM5 TIGD2 TET2 PLAC8 BANK1 PPA2 MCUB HNRNPDL ABRAXAS1 GSTCD COL25A1 HADH FAM13A AIMP1 WDFY3 METAP1 NPNT COPS4 HNRNPD HPSE NFKB1 TSPAN5 BMP2K SLC39A8 PRDM8 PTPN13 UBE2D3 FGF5 SLC9B2 RPL34 TBCK SPP1 HERC5 COQ2 SEC24B

Column: 3214633.f4.pdf-34-ELOVL6
Genes (44): ABCE1 PDE5A FAM241A MGARP ANKRD50 CLGN NDUFC1 SEC24D PCDH18 SLC10A7 JADE1 FAT4 SMARCA5 CCNA2 ARLN ELMOD2 BBS7 EXOSC9 NAA15 USP38 PITX2 LSM6 FGF2 SYNPO2 SLC7A11 PGRMC2 ARSJ RNF150 PLK4 METTL14 ZGRF1 ELF2 ANXA5 PCDH10 PRSS12 BLTP1 OTUD4 USP53 MGST2 HSPA4L NOCT SCLT1 INPP4B AFG2A

Column: 3214633.f4.pdf-35-EDNRA
Genes (43): MSMO1 FHDC1 GUCY1B1 ETFDH DCTD DDX60 TMA16 CEP44 GATB TMEM131L RPS3A CDKN2AIP FBXO8 NEK1 CBR4 ARFIP1 TLL1 FBXW7 VEGFC HMGB2 TRAPPC11 GASK1B PDGFC MAP9 FSTL5 HPF1 WWC2 DDX60L TLR2 SAP30 CPE PLRG1 MFAP3L LRBA FHIP1A GALNT7 WDR17 PPID NAF1 TENM3 FNIP2 CLCN3 SPCS3

Column: 3214633.f4.pdf-36-ENSG00000287349
Genes (41): MTMR12 ZFR NSUN2 SPEF2 SKP2 CASP3 SEMA5A NADK2 UFSP2 PDCD6 SLC1A3 IL7R NIPBL PRIMPOL DNAJC21 TRIO PLEKHG4B CENPU CDH6 NDUFS6 ANKH DROSHA TENT4A LMBRD2 ADAMTS12 CFAP97 ADAMTS16 ZNF622 CCT5 NPR3 C5orf22 CMBL ANKRD33B SLC25A4 LPCAT1 CDH10 MARCHF6 MYO10 ACSL1 ICE1 OTULINL

Column: 3214633.f4.pdf-37-CPLANE1
Genes (44): ERBIN PARP8 DAB2 GDNF ERCC8 SGTB ITGA2 NLN IL6ST GPBP1 MTREX ACTBL2 PRKAA1 ZSWIM6 PELO NDUFS4 GPX8 ADAMTS6 FST HMGCS1 IPO11 CWC27 WDR70 PLK2 RICTOR PTGER4 ELOVL7 CENPK PLPP1 PAIP1 RPL37 PPWD1 NNT SNX18 RIMOC1 KIF2A MRPS30 DEPDC1B ITGA1 OSMR LIFR CARD6 NUP155 TTC33

Column: 3214633.f4.pdf-38-MAST4
Genes (45): BDP1 GCNT4 TNPO1 CERT1 RPS23 GLRX SLC30A5 GFM2 MSH3 RASA1 DHFR POLR3G NR2F1 POLK CENPH PIK3R1 ARSK ELL2 ANKDD1B F2RL2 ENC1 MRPS27 CETN3 NSA2 ANKRD34B HEXB RAD17 TMEM167A SKIC3 ARB2A SCAMP1 CCNB1 HOMER1 JMY BTF3 MTX3 FOXD1 TMEM171 ZFYVE16 SLF1 VCAN MCTP1 COX7C RASGRF2 AP3B1

Column: 3214633.f4.pdf-39-CAST
Genes (45): GIN1 RGMB RIOK2 FBN2 PPIP5K2 APC FBXL17 EFNA5 TRIM36 CSNK1G3 MAN2A1 PPIC COMMD10 SLC22A4 RAPGEF6 PRRC1 IRF1 ERAP2 P4HA2 MARCHF3 PAM NUDT12 SEPTIN8 LYRM7 SRP19 MACIR CAMK4 AFF4 CEP120 VDAC1 TCF7 WDR36 LOX SLC12A2 TNFAIP8 TMED7 LMNB1 PJA2 GRAMD2B FER LNPEP HSD17B4 DMXL1 ERAP1 YTHDC2

Column: 3214633.f4.pdf-40-CDKN2AIPNL
Genes (44): HSPA9 HBEGF PCDHGA5 MACROH2A1 PAIP2 CDC25C HNRNPA0 NR3C1 PCDHGC3 CXXC5 PURA PCDHGA8 TGFBI SRA1 HARS1 CDC23 IK SPRY4 SMAD5 PCDHB13 EGR1 FAM53C SIL1 LRRTM2 SPOCK1 TMCO6 PCDH1 UBE2D2 KDM3B PCDHB5 DIAPH1 PCDHGA11 SEC24A HDAC3 TXNDC15 DDX46 KIF20A ARHGAP26 GNPDA1 TAF7 STING1 BRD8 FGF1 FAM13B

Column: 3214633.f4.pdf-41-KCTD16
Genes (46): TNIP1 SH3TC2 ZNF300 G3BP1 CNOT8 CSF1R CYFIP2 ADRB2 SMIM3 CCDC69 SLC26A2 CCNJL FAM114A2 GRPEL2 ATOX1 GPX3 GALNT10 GM2A DCTN4 LSM11 GEMIN5 RPS14 DPYSL3 ABLIM3 SYNPO C5orf46 LARP1 UBLCP1 PCYOX1L MRPL22 LARS1 ADAM19 SPARC RBM27 NIPAL4 ANXA6 EBF1 RNF145 PDGFRB IRGM CD74 TCERG1 SH3RF2 THG1L CSNK1A1 FBXO38

Column: 3214633.f4.pdf-42-ZBED8
Genes (44): ZNF354C UIMC1 NEURL1B SIMC1 MAT2B MXD3 SQSTM1 FAF2 MAPK9 CLTB ERGIC1 FGFR4 B4GALT7 RNF130 DOK3 WWC1 ARL10 PANK3 NHP2 ATP6V0E1 STC2 PTTG1 CPEB4 FGF18 RUFY1 HNRNPH1 NPM1 SLIT3 PDLIM7 HNRNPAB TMED9 STK10 ZNF354B RANBP17 TENM2 INSYN2B BNIP1 CCNG1 DUSP1 SFXN1 RARS1 MRNIP NSD1 CLK4

Column: 3214633.f4.pdf-43-GFPT2
Genes (39): SLC35B3 SERPINB6 PRP4K CDYL ZFP62 TMEM170B GFOD1 RREB1 TFAP2A EDN1 DTNBP1 SMIM13 IRF4 ECI2 RIPK1 SSR1 FLT4 GMPR CD83 SIRT5 MYLIP RACK1 JARID2 FARS2 MAK MGAT1 LYRM4 CNOT6 ELOVL2 FOXC1 GMDS NEDD9 FAM8A1 BLOC1S5 EXOC2 GCNT2 SNRNP48 TUBB2A CAP2

Column: 3214633.f4.pdf-44-NUP153
Genes (39): H2BC11 DEK HFE H4C4 H2BC6 H2BC7 CARMIL1 ZNF391 H2AC11 H2BC8 SOX4 H2BC9 TRIM38 MBOAT1 CDKAL1 BTN3A2 H4C5 ACOT13 H3C2 H3C6 HMGN4 H2BC12 ZNF184 TPMT KIF13A TDP2 ALDH5A1 H2AC6 H2AC8 H2BC5 H2BC4 H3C8 RNF144B H1-2 H4C8 H2BC13 ID4 E2F3 C6orf62

Column: 3214633.f4.pdf-45-H2AC13
Genes (43): PPP1R18 H3C10 NEU1 HLA-G GNL1 CLIC1 POLR1H MICA DDR1 DDAH2 MICB DDX39B ZSCAN26 LY6G5B HLA-B HLA-E PBX2 BAG6 TRIM26 HLA-A TUBB H2BC15 ZBTB12 PPP1R10 PPP1R11 ZSCAN23 EGFL8 NELFE EHMT2 VARS1 ZKSCAN8 CSNK2B LSM2 OR2B6 FLOT1 HLA-C TNXB IER3 ZSCAN12 ZFP57 PSORS1C1 PRRC2A NRM

Column: 3214633.f4.pdf-46-GPSM3
Genes (45): HLA-DPA1 COL11A2 VPS52 KIFC1 SNRPC HMGA1 SCUBE3 PFDN6 IP6K3 TAP2 ETV7 ZNF76 BLTP3A GLO1 OARD1 WDR46 TBC1D22B PSMB9 MAPK13 TMEM217 PHF1 HLA-DOA BAK1 RPL10A SYNGAP1 SRSF3 MTCH1 PPARD RPS18 KCTD20 ANKS1A PSMB8 PPIL1 CCDC167 BRPF3 CDKN1A MDGA1 SRPK1 TAP1 CUTA DAAM2 TAPBP NUDT3 PIM1 DNAH8

Column: 3214633.f4.pdf-47-NFYA
Genes (45): MRPS10 FOXP4 CCND3 DLK2 C6orf132 LRRC1 HSP90AB1 CUL7 ENPP5 TTBK1 USP49 UBR2 CENPQ NFKBIE RUNX2 AARS2 CILK1 CD2AP MMUT SUPT3H ZNF318 SLC35B2 POLR1C KLHDC3 TFEB MCM3 ABCC10 TAF8 TREM2 CLIC5 CDC5L ELOVL5 PAQR8 VEGFA DNPH1 RPL7L1 TREML1 PTK7 PPP2R5D BICRAL SLC29A1 GCLC TNFRSF21 EFHC1 ADGRF5

Column: 3214633.f4.pdf-48-DST
Genes (42): ZNF292 RNGTT ORC3 SIM1 RTN4IP1 UBE2J1 IRAK1BP1 LCA5 CD24 PM20D2 PHIP QRSL1 SMAP1 GRIK2 CASP8AP2 PHF3 CEP162 PRIM2 POPDC1 PREP COQ3 HMGN3 ZNF451 ELOVL4 TENT5A MMS22L PRSS35 NT5E UFL1 FILIP1 OSTM1 MANEA MDN1 OGFRL1 SYNCRIP SENP6 BAG2 TPBG FBXL4 PDSS2 CGAS EEF1A1

Column: 3214633.f4.pdf-49-SNX3
Genes (45): MED23 RPS12 DCBLD1 FYN HEBP2 REV3L LAMA2 ABRACL MICAL1 TPD52L1 CCN2 IFNGR1 PTPRK CITED2 AK9 AHI1 NCOA7 ADGRG6 HDAC2 FOXO3 SESN1 GJA1 MCM9 HBS1L EYA4 PERP ECHDC1 MAN1A1 SGK1 ARHGAP18 BCLAF1 RNF146 ARFGEF3 MARCKS DSE TMEM200A RPF2 CDK19 TSPYL4 LAMA4 TNFAIP3 HINT3 NHSL1 CEP57L1 SERINC1

Column: 3214633.f4.pdf-50-HIVEP2
Genes (43): LATS1 SOD2 SHPRH MTHFD1L GTF2H5 DYNLT1 PRKAR1B WDR27 STXBP5 TCP1 EZR THBS2 ARID1B AFDN ULBP3 MICALL2 SYNJ2 FNDC1 C6orf120 RGS17 RAET1G NUP43 CHST12 TAB2 SERAC1 PHACTR2 SAMD5 EIF3B RPS6KA2 ULBP1 ACAT2 TTYH3 UTRN AKAP12 SYTL3 ULBP2 DNAAF5 PPP1R14C MAP3K4 LFNG PHF10 TFB1M SCAF8

Column: 3214633.f4.pdf-51-AMZ1
Genes (45): UMAD1 GPNMB CDCA7L MTURN TMEM106B TNRC18 GLCCI1 FBXL18 SNX13 SCIN ACTB SP4 FKBP14 RPA3 DAGLB EIF2AK1 HIBADH ANKMY2 CBX3 PDE1C ZNF12 IL6 BBS9 PHF14 EEPD1 DPY19L1 AMPH ITGB8 TAX1BP1 ETV1 FKBP9 HNRNPA2B1 TSPAN13 PALS2 ANLN FSCN1 HYCC1 HDAC9 SKAP2 FOXK1 AHR AP5Z1 AVL9 SCRN1 USP42

Column: 3214633.f4.pdf-52-RALA
Genes (42): SBDS STX1A YKT6 ZNF736 INHBA C7orf57 LIMK1 LAT2 ABHD11 OGDH NIPSNAP2 TNS3 VKORC1L1 ZMIZ2 POM121 IGFBP3 ZNF680 TPST1 NSUN5 BCL7B COA1 BAZ1B CLIP2 EIF4H URGCP H2AZ2 CLDN4 CCT6A UPP1 POR POLD2 EGFR GRB10 GTF2IRD1 ZNF138 MYL7 GTF2I UBE2D4 POM121C STK17A HIP1 RHBDD2

Column: 3214633.f4.pdf-53-MDH2
Genes (42): RSBN1L VPS50 SSC4D BAIAP2L1 PPP1R9A PEX1 SRRM3 GATAD1 STEAP2 BRI3 GNAI1 BET1 SLC25A40 TRRAP SGCE SEMA3D ABCB1 CACNA2D1 KRIT1 GNG11 MAGI2 ARPC1B PEG10 ELAPOR2 SAMD9L SEMA3C CFAP69 SEM1 ADAM22 UPK3B FZD1 ABCB4 SAMD9 TFPI2 DBF4 PTPN12 HSPB1 GTPBP10 LMTK2 SRI ANKIB1 CDK14

Column: 3214633.f4.pdf-54-PDAP1
Genes (46): TRIP6 PRKAR2B PSMC2 ZNF655 GAL3ST4 ZCWPW1 MET CPSF4 TAF6 TMEM168 ZSCAN25 KMT2E TRAPPC14 CAV1 IMMP2L MCM7 TSC22D4 IFRD1 ACHE COPS6 TSPAN12 MDFIC PLOD3 HBP1 PPP1R35 CBLL1 ZNF789 COG5 RASA4 DNAJB9 NAMPT THAP5 IFT22 ZKSCAN1 DUS4L SERPINE1 WNT2 TES CUX1 CCDC71L PMPCB NRCAM SMIM30 ARMC10 DLD AGFG2

Column: 3214633.f4.pdf-55-CPED1
Genes (44): CREB3L2 FAM3C BPGM CHRM2 CEP41 GARIN1A MTPN ATP6V0A4 ATP6V1F MKLN1 CALD1 AKR1B1 TNPO3 MEST NDUFA5 GARIN1B METTL2B CCDC136 PLXNA4 SMO POT1 SLC37A3 CHCHD3 FLNC PODXL SPMIP1 NUP205 EXOC4 KLHDC10 TMEM140 NRF1 CPA4 ZC3HAV1 COPG2 IFT56 HIPK2 PARP12 SLC35B4 UBN2 SND1 AASS HILPDA STRIP2 UBE2H

Column: 3214633.f4.pdf-56-MKRN1
Genes (44): BRAF CLDN23 PRKAG2 RBM33 EZH2 ZDHHC2 NDUFB2 CUL1 SSBP1 GSTK1 PPP1R3B TNKS GALNT11 RHEB CTSB DENND11 PAXIP1 TUSC3 TCAF1 INSIG1 LMBR1 DLC1 NAT1 CNOT7 ASAH1 DENND2A PRAG1 TMEM178B AGK LONRF1 NCAPG2 CHPF2 ERI1 ZYX REPIN1 FDFT1 MRPS33 PCM1 AGPAT5 KMT2C FBXO25 XRCC2 NUB1 ZNF425

Column: 3214633.f4.pdf-57-NAT2
Genes (38): ERLIN2 LZTS1 REEP4 ZNF395 PPP2R2A SLC25A37 GTF2E2 FGFR1 TNFRSF10A TRIM35 NKX3-1 PSD3 SH2D4A STC1 HMBOX1 BAG4 WRN TACC1 PHYHIP INTS10 PTK2B DUSP4 BNIP3L BMP1 INTS9 NSD3 ENTPD4 PBK KCTD9 TNFRSF10D PLPBP ZNF703 XPO7 TNFRSF10B CLU RNF122 CCAR2 PLEKHA2

Column: 3214633.f4.pdf-58-TM2D2
Genes (46): PRKDC SDCBP SPIDR SMIM19 PREX2 GPAT4 CHCHD7 RB1CC1 KAT6A RDH10 SFRP1 LYN ADAM9 GGH CHD7 C8orf34 VDAC3 HGSNAT PLAG1 ARMC1 CA8 ANK1 COPS5 ASPH MCM4 ARFGEF1 FAM110B PLAT RRS1 RPS20 MTFR1 NSMAF SLC20A2 UBE2V2 CHRNA6 HOOK3 SNAI2 UBXN2B TRIM55 MYBL1 LYPLA1 STAU2 TCEA1 LACTB2 RPL7 NCOA2

Column: 3214633.f4.pdf-59-TMEM70
Genes (42): VPS13B ZFHX4 TMEM67 SDC2 KLF10 CPNE3 OSR2 TRIQK DECR1 TP53INP1 FABP5 YWHAZ PEX2 FZD6 LRP12 RIPK2 PTDSS1 TMEM64 SPAG1 HEY1 DPY19L4 RBM12B IMPA1 RPL30 ERICH5 PAG1 UBR5 ZFAND1 OXR1 GDF6 C8orf88 GDAP1 STK3 NCALD INTS8 PABPC1 ESRP1 RBIS CPQ VIRMA FABP4 KCNS2

Column: 3214633.f4.pdf-60-EIF3E
Genes (45): KHDRBS3 NSMCE2 TATDN1 ST3GAL1 ENPP2 SAMD12 DENND3 GSDMD EXT1 ZNF707 NTAQ1 ASAP1 LY6K TAF2 JRK ATAD2 FBXO32 MYC MAFA EFR3A RHPN1 CHRAC1 EMC2 WASHC5 MTBP ENY2 TRAPPC9 CCN3 NAPRT TRIB1 COL14A1 ZHX2 ZFAT LRATD2 RAD21 LY6E MED30 PTK2 NUDCD1 LYNX1 EIF3H TBC1D31 AGO2 SYBU MRPL13

Column: 3214633.f4.pdf-61-FAM83H
Genes (44): AK3 KIFC2 KDM4C LURAP1L FOCAD PLIN2 RFX3 IQANK1 RPS6 HAUS6 ZDHHC21 MPDZ C8orf33 MROH1 ACO1 CDKN2B ADAMTSL1 MTAP PDCD1LG2 DENND4C PSIP1 KLHL9 SCRT1 ACER2 DNAJA1 KANK1 LINGO2 NFIB RIC1 BRD10 IFT74 RRAGA MLLT3 RPL8 GRINA RIGI CNTLN NRBP2 SHARPIN SLC52A2 EPPK1 SNAPC3 PARP10 CDKN2A

Column: 3214633.f4.pdf-62-SMU1
Genes (40): CEMIP2 ABHD17B NFX1 ATOSB FANCG TPM2 STOML2 RGP1 GLIPR2 MELK GALT MAMDC2 CREB3 RECK EXOSC3 RUSC2 IL11RA NOL6 IGFBPL1 TJP2 SHB SMC5 MYORG PIGO POLR1E DCAF10 TLN1 GNE CNTNAP3 PTAR1 CNTNAP3B UBAP2 ZFAND5 CLTA B4GALT1 GBA2 UBE2R2 KIF24 ZCCHC7 ANKRD18B

Column: 3214633.f4.pdf-63-ANXA1
Genes (43): GCNT1 CARNMT1 ZNF367 SECISBP2 ZNF510 SLC71A2 TDRD7 PHF2 UBQLN1 PRUNE2 PSAT1 SEMA4D NAA35 CENPP CTSV S1PR3 FAM120A IARS1 ISCA1 AGTPBP1 CKS2 FANCC NCBP1 KIF27 GKAP1 HNRNPK SHC3 AUH ERCC6L2 VPS13A PTCH1 RMI1 RFK CDC14B RASEF NMRK1 TLE1 ANP32B PCSK5 NINJ1 OSTF1 SPIN1 AOPEP

Column: 3214633.f4.pdf-64-TRIM14
Genes (44): COL15A1 KIAA1958 KLF4 SLC44A1 MSANTD3 WHRN GABBR2 STX17 ASTN2 TEX10 ERP44 BRINP1 PTPN3 SVEP1 ECPAS ABITRAM SMC2 ZNF189 CDK5RAP2 UGCG MEGF9 PSMD5 CTNNAL1 SUSD1 ABCA1 TRAF1 ELP1 FKBP15 PTGR1 PHF19 TLR4 LPAR1 TMEM38B RAD23B COL27A1 FKTN FBXW2 PTBP3 TMEM245 INVS ZFP37 ATP6V1G1 ZNF618 FRRS1L

Column: 3214633.f4.pdf-65-C5
Genes (45): GSN DYNC2I2 TOR1B ZBTB26 SET ENG ARPC5L STRBP PDCL GOLGA2 ZER1 DENND1A EEIG1 SPTAN1 MIGA2 NIBAN2 RPL35 NUP188 HSPA5 CNTRL STOM PSMB7 GAPVD1 SCAI SH3GLB2 STXBP1 ANGPTL2 MAPKAP1 PTPA LRRC8A PTGES PPP6C RABGAP1 PBX3 CIZ1 CDK9 NEK6 BBLN RPL12 ZNF79 PKN3 SLC25A25 PTGS1 ODF2 GLE1
